Paper: PMC11370634
Gene lists read by software from the paper's tables and supplementary files (Rummagene). Names were converted to human gene symbols, whatever the organism studied; row order is not kept.

Column: ibae031_suppl_supplementary_material.docx-3-; ibae031_suppl_supplementary_material.docx-4-
Genes (19): RPS20 FAU RPS26 PSMD1 RPS19 RPS23 RPS27 RPS24 RPS28 RPS18 RPS29 RPS21 RPS17 HTR1E RPS16 RPS13 RPS5 RPS15 RPS25
